Paper: PMC5826274 (part 2 of 2)
Gene lists read by software from the paper's tables and supplementary files (Rummagene). Names were converted to human gene symbols, whatever the organism studied; row order is not kept.

Column: elife-30649-supp2.xlsx-darkturquoise_GO_-_Biological_P-Matched_Genes_Symbols
Genes (11): AHCYL1, CHMP2A, DPYSL4, ERBB4, HSPD1, LY6E, MCEE, PCNA, PINK1, SLC34A1, SLC61A1

Column: elife-30649-supp2.xlsx-darkturquoise_GO_-_Molecular_Fu-Matched_Genes_Symbols
Genes (12): ADPRM, CDK5RAP1, ECI1, MCEE, NUDT1, PCNA, PINK1, PTS, RNMT, SLC61A1, SLC9A8, SNU13

Column: elife-30649-supp2.xlsx-green_Diseases-Matched_Genes_Symbols
Genes (214): ABCC8, ADD3, AGPS, ALCAM, ALG12, ALOX5AP, AMMECR1, ANKMY2, ANO5, AOPEP, AP1S3, AP4S1, ARHGAP18, ARMC10, ASRGL1, ATF2, ATP1B1, ATXN1, B3GNT2, BAG1, BCAT1, BCKDHB, BICD1, BLOC1S6, BMP3, BMPR1A, BRF1, BUB1, C10orf90, C12orf57, CD47, CDC42BPB, CDC73, CDK8, CFAP298, CFLAR, CHN1, CHST8, CLPTM1L, CNBP, COG5, COL12A1, COPS2, CPE, CRIPT, CRPPA, CSGALNACT1, CTC1, CTSC, CYB5A, CYP27A1, DCUN1D1, DDX3X, DGKB, DLC1, DLK1, DNAJA2, DNM1L, DPH3, DYNC2H1, E2F3, EGLN1, EIF1AX, EIF4E, ELAVL4, ELMOD2, ELOC, ELOVL5, ERCC6, FAM120A, FAM3C, FES, FMR1, FOXO1, FRG1, GCLM, GGH, GK, GLRX5, GLS, GNAI1, GNB5, GNPTAB, GOPC, GPR180, GRB10, GRIA2, HADH, HIBADH, HMGB1, HNRNPD, HNRNPK, HS3ST1, IFNGR1, IMPA2, KALRN, KCND2, KCNQ3, KCTD12, KHDRBS3, KLHL27, LAMA4, LAMP2, LAP3, LAPTM4A, LDAH, LHFPL3, LIN7A, LIPA, LMLN, LPGAT1, MAEA, MARK3, MED28, MEOX2, MINDY3, MLC1, MRPL19, MSMO1, MTPN, MYOM2, MYT1L, NALCN, NAMPT, NCKAP1, NDFIP2, NDUFAF6, NFIA, NFXL1, NR2F2, NR3C2, NUDT19, PAM, PAPSS2, PDCD10, PER2, PEX3, PHF6, PLOD2, PLRG1, PNPT1, PPM1B, PPP2R5E, PPP3R1, PRKACB, PRKAG2, PRKCI, PRKD1, RAB1A, RAB23, RAB27A, RAB2A, RAC1, RAN, RASA2, RBMS1, RNASEH1, RPS6KB1, SACS, SALL1, SATB2, SCN1A, SDC2, SDCBP, SEC23A, SEL1L, SEPSECS, SLC17A5, SLC1A2, SLC25A12, SLC25A13, SLC25A3, SLC35A3, SLC38A1, SMN1, SNAP25, SNX3, SPATA7, SPRED1, SQLE, STK17A, SUCLA2, TAF2, TARS1, TBK1, TEAD1, TMPO, TMX3, TNS3, TOPBP1, TPBG, TRHDE, TRIB2, TRIP11, TSLIG2, U2AF1, UBE2D1, UBE3A, UBQLN1, UFSP2, VAPA, VAV3, VSNL1, XIAP, YWHAQ, YWHAZ, ZBTB18, ZMPSTE24, ZMYM2, ZMYND11, ZNF365, ZNF385B, ZNF644, ZNF654

Column: elife-30649-supp2.xlsx-green_Diseases-Matched_Genes_for_Genetic_Associations
Genes (111): ABCC8, ADD3, AGPS, ALG12, AMMECR1, ANO5, AP1S3, AP4S1, ATXN1, B3GNT2, BCKDHB, BLOC1S6, BMPR1A, BRF1, BUB1, C12orf57, CDC73, CFAP298, CHN1, CHST8, CNBP, COG5, COL12A1, CRIPT, CRPPA, CTC1, CTSC, CYB5A, CYP27A1, DCUN1D1, DDX3X, DGKB, DLC1, DLK1, DNM1L, DYNC2H1, EGLN1, EIF1AX, EIF4E, ELOVL5, ERCC6, FMR1, FOXO1, FRG1, GGH, GK, GLRX5, GNPTAB, HACE1, HADH, HNRNPK, IFNGR1, KALRN, KCNQ3, LAMA4, LAMP2, LIPA, LMLN, MINDY3, MLC1, MSMO1, MYT1L, NALCN, NDUFAF6, NFIA, NR2F2, NR3C2, PAPSS2, PDCD10, PER2, PEX3, PHF6, PLOD2, PNPT1, PPM1B, PRKAG2, PRKD1, RAB23, RAP1B, RASA2, RNASEH1, SACS, SALL1, SATB2, SCN1A, SEC23A, SEPSECS, SLC17A5, SLC25A12, SLC25A13, SLC25A3, SLC35A3, SMN1, SNAP25, SNX3, SPATA7, SPRED1, SUCLA2, TAF2, TBK1, TEAD1, TMPO, TRIP11, UBE3A, UFSP2, XIAP, ZBTB18, ZMPSTE24, ZMYND11, ZNF365, ZNF644

Column: elife-30649-supp2.xlsx-greenyellow_Diseases-Matched_Genes_Symbols
Genes (113): ACAT1, AGT, ALDH18A1, ANO6, ANXA7, ARG2, ARPC5, ATG14, ATIC, ATP5F1E, ATP5PF, BARD1, C19orf12, CA2, CAPN5, CAV2, CCNE1, CD151, CDH11, CDH7, CETN2, CFAP70, CHST4, CIDEC, CLCN4, COQ9, CYP51A1, D2HGDH, DMXL2, DNAJC19, DNAJC24, DPYD, EFNB2, EIF2B3, EIF3L, EPHA5, ERMARD, FZD3, GLA, GLI3, GORAB, HCCS, HEBP1, HTATIP2, IFT80, IL10RB, LHFPL6, LINS1, LPIN2, LTBP2, MATN2, MED17, MMUT, MNAT1, MTMR9, NAV3, NDUFA1, NDUFAF5, NHEJ1, NPM3, NXPE3, OAT, PAPSS1, PCCA, PCDH8, PLCG2, PLEKHH2, PLXDC1, POLH, POPDC1, PPP1R3C, PRKG2, PRKN, PROC, PRPH, PTTG1IP, RAP1GDS1, RIN3, RPA3, RS1, SCAI, SLC18A3, SLC18B1, SLC1A7, SLC25A20, SLITRK3, SMO, SOCS2, SORD, SPIRE1, SSTR1, STX11, SUCLG1, SUMF1, TCTN3, TFCP2, THG1L, TIPIN, TMEM43, TMEM67, TMEM70, TMT1B, TOR3A, TUSC3, UPB1, USB1, VAMP1, VIPR2, WNT1, WRNIP1, XK, XPNPEP3, XRCC3

Column: elife-30649-supp2.xlsx-greenyellow_Diseases-Matched_Genes_for_Genetic_Associations
Genes (58): ACAT1, AGT, ALDH18A1, ANO6, ATIC, ATP5F1E, BARD1, C19orf12, CA2, CAPN5, CD151, CIDEC, COQ9, D2HGDH, DMXL2, DNAJC19, DPYD, EIF2B3, ERMARD, GLA, GLI3, GORAB, HCCS, IFT80, IL10RB, LINS1, LPIN2, LTBP2, MED17, MMUT, NDUFAF5, NHEJ1, OAT, PCCA, PLCG2, POLH, PRKN, PROC, PRPH, RS1, SLC25A20, SMO, STX11, SUCLG1, SUMF1, TCTN3, TMEM43, TMEM67, TMEM70, TUSC3, UPB1, USB1, VAMP1, VIPR2, WNT1, XK, XPNPEP3, XRCC3

Column: elife-30649-supp2.xlsx-grey60_Diseases-Matched_Genes_Symbols
Genes (87): ACSBG1, ADGRV1, APTX, ARFGEF2, ASPA, ATP2A2, AXIN2, BBOX1, CA10, CAMTA1, CDK14, CEP120, CEP135, CLIP1, COPS3, CPLANE1, CSMD2, DAPK1, DGCR8, DGKE, DNAJC15, DNAJC21, DPM1, EIF2S2, ELAVL2, EP400, ERBIN, GNPTG, GPATCH8, GPBP1, GTF2I, HLF, HMGCR, HSP90B1, IQGAP2, ITCH, KAT6A, KIF2A, KMT2A, LNPEP, LOXHD1, LRP1B, LUC7L3, MACF1, MAP1B, MATR3, MED13L, MPDZ, MRTFB, MYO5B, MYT1, NCF1, NCOA6, NDUFAF2, NUP155, OLFM1, OXCT1, PAFAH1B1, PDCL, PDZD2, PHF20, PITPNM3, PRKCA, PRUNE2, RAD23B, RASA1, RBBP6, RBFOX1, RNF216, RPS6KB1, SAMHD1, SCN8A, SEMA4D, SHC3, SLC16A3, SLC1A1, SMARCA2, SUMO2, SUZ12, THRAP3, TJP2, TNPO1, TOP1, UBE4B, ULK2, XPA, ZFR

Column: elife-30649-supp2.xlsx-grey60_Diseases-Matched_Genes_for_Genetic_Associations
Genes (40): ADGRV1, APTX, ARFGEF2, ASPA, ATP2A2, AXIN2, CAMTA1, CEP120, CEP135, CPLANE1, DGKE, DPM1, GNPTG, GPBP1, GTF2I, ITCH, KAT6A, KIF2A, KMT2A, LOXHD1, MATR3, MED13L, MPDZ, MYO5B, NCF1, NDUFAF2, NUP155, OXCT1, PAFAH1B1, PITPNM3, RASA1, RNF216, SAMHD1, SCN8A, SLC1A1, SMARCA2, SUZ12, TJP2, XPA, ZFR

Column: elife-30649-supp2.xlsx-lightgreen_Diseases-Matched_Genes_Symbols
Genes (81): ACADL, AKR1A1, ALG8, AMT, AQP11, ATP6V0B, BAP1, BBS4, CARD9, CDK10, CDKL1, CEP19, CEP41, CHUK, CLN5, COA5, CPM, CRYBB2, DACT1, DLST, DNAL4, DYSF, EDC4, ENDOV, ERCC6L, FNBP4, GRK6, HADHB, HDC, HIGD1A, HLCS, IARS2, IDS, IFT43, JKAMP, LHFPL4, MAGT1, MAN2C1, MLF2, MMADHC, MORF4L1, MPZL1, MRPS22, MUTYH, NDUFA9, NDUFB9, OCRL, PCBD1, PCCB, PDE2A, PDXP, PDZD11, PEX5, PGM1, PHKA1, PLA2G6, PNKD, PPP2R5D, PRDX4, PRKAB2, PSMC6, PTPRF, R3HCC1L, RAP1GAP, RPIA, RSPH3, SAG, SHISA2, SNED1, SOD1, SPG11, SSNA1, TAB1, TAT, TCIRG1, THBS1, TMEFF2, UQCRQ, VIPAS39, XPO5, YIPF3

Column: elife-30649-supp2.xlsx-lightgreen_Diseases-Matched_Genes_for_Genetic_Associations
Genes (47): ACADL, ALG8, AMT, BAP1, BBS4, CARD9, CEP19, CEP41, CHUK, CLN5, COA5, CRYBB2, DACT1, DNAL4, DYSF, ERCC6L, HADHB, HDC, HLCS, IARS2, IDS, IFT43, MAGT1, MMADHC, MRPS22, MUTYH, NDUFA9, NDUFB9, OCRL, PCBD1, PCCB, PEX5, PGM1, PHKA1, PLA2G6, PNKD, PPP2R5D, PTPRF, RPIA, RSPH3, SAG, SOD1, SPG11, TAT, TCIRG1, UQCRQ, VIPAS39

Column: elife-30649-supp2.xlsx-lightgreen_GO_-_Molecular_Funct-Matched_Genes_Symbols
Genes (13): AKR1A1, DLST, DPH5, GLRX2, HDC, HLCS, IDS, MUTYH, OCRL, RPIA, SLC25A26, SLC38A7, TAT

Column: elife-30649-supp2.xlsx-magenta_Diseases-Matched_Genes_Symbols
Genes (90): ACAA2, ACOT7, ADAMTS10, ADIPOR1, AGRN, APC2, ATP13A2, BCL7B, CASP2, CASP9, CDK9, CNTNAP1, COA3, COQ4, COX6A1, CREB3, CRTC2, DCTN5, DERL3, DNALI1, DPM2, DRD3, EGFL7, FAM199X, FEZ1, FGR, GALK1, GPR17, GTF2E1, H3-3B, HSD17B10, KANSL3, KCNC4, KCNJ9, KEAP1, LRSAM1, LZTR1, MDH2, MEAF6, MED18, MED24, MRPL12, MRRF, MTX1, NAGLU, NDUFA11, NDUFA2, NDUFAB1, NSUN5, NTHL1, OTOF, PAM16, PARK7, PEBP1, PGAP2, POLRMT, PPFIA4, PPT1, PRPF4, PSMB4, PSMD4, RPL10A, RPS10, RPS15, SHE, SHROOM4, SLC8B1, SOX17, SPAG7, STAT5A, STOML2, SUMF2, TAF11, TCEA3, THOC5, TIMM8A, TMEM218, TNFRSF9, TPM2, TPR, TRAF2, TRAF7, TRIM62, TTC19, TUBG1, UQCC2, USP2, VANGL2, XBP1, ZPR1

Column: elife-30649-supp2.xlsx-magenta_Diseases-Matched_Genes_for_Genetic_Associations
Genes (40): ACAA2, ACSL6, ADAMTS10, AGRN, APC2, ATP13A2, CNTNAP1, COA3, COQ4, COX6A1, DPM2, DRD3, EGFL7, FEZ1, GALK1, HSD17B10, LRSAM1, LZTR1, NAGLU, NDUFA11, NDUFA2, NDUFAB1, NTHL1, OTOF, PAM16, PARK7, PGAP2, PPT1, PRPF4, RPS10, RPS15, SHROOM4, SOX17, TIMM8A, TPM2, TPR, TTC19, TUBG1, UQCC2, VANGL2

Column: elife-30649-supp2.xlsx-midnightblue_Diseases-Matched_Genes_Symbols
Genes (78): ACOT9, ALOX5, ANOS1, AP4B1, ATP10A, CA5A, CCDC88C, CDC42BPB, CDH5, CDHR1, CEMIP, CENPC, CHMP4B, CHRM2, CNP, COL27A1, CSF1R, CTSL, DCHS2, DCTD, DUSP19, EMILIN2, ENDOU, EYA3, FAS, FBXO2, FGFR4, FICD, FNBP1, FZD10, GJC2, GOLGA3, GPX7, GREM1, HPGDS, HRH1, IL4R, ITGA1, ITGA6, KIF13B, KIF18A, LACTB, LEF1, LGALS1, LONP1, MGME1, MTRFR, MTUS1, MYO1C, NHS, NSD2, ODAD4, ORMDL3, PDCD11, PPIG, PRDM2, PRKCZ, PTGFR, RAB33B, RAPGEF4, RGS6, SCN1A, SCRG1, SETX, SLC22A4, SMPX, SMTNL2, SNU13, STK4, TJP1, TMEM231, TMSB4Y, TNR, VCAN, VPS13D, WDR36, WWTR1, ZNF804A

Column: elife-30649-supp2.xlsx-midnightblue_Diseases-Matched_Genes_for_Genetic_Associations
Genes (33): ANOS1, AP4B1, ATP10A, CA5A, CCDC88C, CDHR1, CHMP4B, COL27A1, CSF1R, FAS, FGFR4, GJC2, GREM1, ITGA6, LONP1, MGME1, MTRFR, MTUS1, MYO1C, NHS, NSD2, RAB33B, RGS6, SCN1A, SETX, SLC22A4, SMPX, SNU13, STK4, TMEM231, VCAN, WDR36, WWTR1

Column: elife-30649-supp2.xlsx-midnightblue_GO_-_Molecular_Fun-Matched_Genes_Symbols
Genes (10): AADAT, CNP, CTSL, DCTD, HYKK, KIF18A, LONP1, MGME1, SNU13, XYLB

Column: elife-30649-supp2.xlsx-orange_Diseases-Matched_Genes_Symbols
Genes (88): ADA, ADAM9, ADORA2A, ADPGK, APPL2, ASPNAT, ATXN7, B4GALT5, BCL11A, BCL9, BPNT2, CACNA1E, CDKL2, CNNM2, CNOT1, CPAP, CRBN, CTNNBIP1, DCAF5, DENND1A, DYDC1, FAM20C, FAM43A, FANCL, FBXO3, FBXO31, FECH, FZD5, GABARAPL1, GPR50, GRID1, HCN4, HEY1, HK1, ICE2, ILF3, KATNAL1, KCTD1, KLHL9, LHFPL5, MAML3, MAP1LC3B, MBTPS2, MCM4, MFHAS1, MICU1, MID1, MID2, MIER3, MNT, MTA1, MTMR1, MYO9A, NDUFA6, OGG1, PDPR, PLAGL1, PMM1, POLD3, POLK, POMGNT2, PPP2R2B, PRXL2A, PTPRO, RARB, RBL2, SEMA3F, SGK1, SLC16A7, SLC35D1, SLC36A1, SLC7A14, SLITRK1, SLITRK5, SPAST, SPRY2, STMN2, STX1A, SV2B, TAF7, TBC1D24, TBC1D5, TBCK, TXN2, UIMC1, XRN2, ZBED1, ZBTB16

Column: elife-30649-supp2.xlsx-orange_Diseases-Matched_Genes_for_Genetic_Associations
Genes (40): ADA, ADAM9, ADORA2A, ASPNAT, ATXN7, BCL11A, BPNT2, CNNM2, CPAP, CRBN, FAM20C, FANCL, FBXO31, FECH, HCN4, HK1, KCTD1, KLHL9, LHFPL5, MBTPS2, MCM4, MICU1, MID1, MID2, OGG1, PLAGL1, POLD3, POLK, POMGNT2, PPP2R2B, PTPRO, RARB, SLC35D1, SLC7A14, SLITRK1, SPAST, STX1A, TBC1D24, TBCK, ZBTB16

Column: elife-30649-supp2.xlsx-orange_GO_-_Molecular_Function-Matched_Genes_Symbols
Genes (11): ADPGK, ASPNAT, BPNT2, FECH, OGG1, POMGNT2, SLC16A7, SLC35D1, STX1A, TXN2, XRN2

Column: elife-30649-supp2.xlsx-pink_Diseases-Matched_Genes_for_Genetic_Associations
Genes (68): ABCD3, ABHD5, ADAM10, ASPH, ATP2B2, ATP6AP2, BBS2, BBS5, BICC1, BLNK, CC2D2A, COG2, COG6, CPT2, CUL4B, CYP2U1, DEK, ELOVL4, FAM161A, FAN1, GAD1, GATA3, GATAD1, GLRB, GRIA3, HDAC9, ITGA6, JAZF1, KCNC1, LGI1, LRRK2, LZTFL1, MCCC1, MEIS2, MLLT3, MRE11, NBAS, OPA1, PDP1, PEX2, PEX7, PHEX, PLCB1, PMS1, POLA1, POT1, PTDSS1, RAD21, RNF170, RXYLT1, SCN2A, SLC6A1, SLC9A9, SNAP91, SNCA, SNX10, SOS1, STIL, SYT1, TBX18, TGFBR1, TRAPPC11, TRIM2, TSPAN12, USH2A, VRK1, WDR35, WDR48

Column: elife-30649-supp2.xlsx-purple_Diseases-Matched_Genes_for_Genetic_Associations
Genes (59): ANLN, ATM, BBS7, BCL6, CDH19, CDK5RAP2, CFL2, CHM, CHMP2B, CLN8, CNKSR2, DCAF17, DLD, DMD, DNAAF11, DST, EFEMP1, ERCC5, F5, FAR1, FERMT1, GALC, GCLC, GJA1, GPT2, GRIP1, HIBCH, HNRNPH1, IFIH1, ITM2B, ITPR2, KANK1, KLHL7, LIG4, MPC1, MSRB3, NDUFAF4, OSTM1, PHKB, PIKFYVE, PLA2R1, PNPLA4, PNPLA8, POLR1A, PRKDC, PROS1, PXDN, RBP4, RMND1, RNPC3, SASS6, SCP2, SF3B1, SGCE, SMARCAD1, SULT4A1, TECR, TEX11, TG

Column: elife-30649-supp2.xlsx-red_Diseases-Matched_Genes_for_Genetic_Associations
Genes (94): AARS2, ABCC10, ABHD12, ACTC1, ADSL, AGPAT2, AIFM1, AIP, ALG14, ALG3, AMER1, ARHGDIA, ASCC1, BCS1L, BMP4, BMPER, CBFA2T3, CCM2, CHMP1A, CITED2, CLCN2, CLCN7, COG8, COQ6, CPOX, CRELD1, CTNS, DCLRE1C, DIABLO, DNAJB2, ECHS1, EI24, EIF2B4, EIF4A3, FAAH, FAH, GALT, GCSH, GM2A, GMPPB, GPC4, HDAC8, HIP1, HLCS, HPS1, HSD11B1L, HTRA1, IL17RC, IL6R, KCTD17, LAMB2, LDHB, MAOA, MGAT2, MPI, MTMR14, MVD, NFKB2, NLRP3, NPHP4, PDHB, PEX11B, PEX16, PGK1, PHB2, PIGN, PIGQ, POLR1C, RAD51D, RPL15, RPL35A, RPS14, RPS17, RPSA, RUBCN, SCARF2, SCNN1B, SCRIB, SNCB, SPG21, STIM1, TALDO1, TMC6, TMEM138, TMEM185A, TNPO3, TRIP4, TUBA4A, UCHL1, UROD, UTP4, VHL, VMA22, ZFYVE27

Column: elife-30649-supp2.xlsx-royalblue_Diseases-Matched_Genes_for_Genetic_Associations
Genes (34): ACVR1, AP3B1, ATP11A, CAMKMT, CBL, EDN1, EZH2, FLVCR1, FTO, GFER, HDAC4, HIRA, HTR2A, KDM6A, MYH9, NFKB1, NOS2, NSUN2, NTRK2, PICALM, POU3F4, PRICKLE1, PTPRJ, RANBP2, ROBO2, SMCHD1, SNAP29, STT3B, TET2, TOPORS, TPM1, UTRN, WNK1, ZFAT

Column: elife-30649-supp2.xlsx-turquoise_Diseases-Matched_Genes_for_Genetic_Associations
Genes (188): ACADM, ACSL4, ACTN1, ADAM17, ADAMTS17, ADCY5, AFF2, AFG3L2, AGGF1, AKAP9, AKT1, AKT3, ANK2, ANK3, ANKRD11, APC, APP, APPL1, ARHGEF10, ARHGEF9, ARVCF, ASXL3, ATP8A2, ATRX, ATXN2, B3GALNT2, BICD2, BMS1, CACNA1C, CACNA2D1, CACNB4, CASP10, CCDC50, CDK6, CDKL5, CEP290, CFI, CHAMP1, CHL1, CHRNA5, CMAS, CNTN1, COL11A1, COL14A1, COLEC11, CREB1, CSPP1, CTNND2, CUL3, CYCS, CYLD, DAB1, DDHD1, DICER1, DISP1, DNAJB6, DNAJC3, DNAJC6, DPP6, DYNC1H1, EDN3, EGF, EHBP1, EOGT, EP300, EPAS1, ERCC6L2, FBN1, FGF14, FGF20, FGFR2, FGFR3, FIP1L1, FMN2, FOXP1, FYCO1, GIGYF2, GNAS, GNL3, GPHN, GRIN2A, HERC2, HNRNPA2B1, HSPD1, IFT54, IL21R, IQCB1, ITPR1, JAG1, JMJD1C, JPH3, KCNH7, KCNMA1, KIF21A, KLHL40, LARP7, LEMD3, LMAN1, LRBA, LRP2, LRP6, LRPAP1, LRPPRC, MAPK10, MCM8, MDM2, MIB1, MTA3, MTM1, NEK1, NEXMIF, NF1, NPM1, NRXN1, OFD1, PAK3, PBRM1, PCNT, PEX13, PGAP1, PHF21A, PIK3CA, PLCB4, PLCE1, PLEKHA1, POLR1D, PRDM5, PTEN, PTPN11, PTPRZ1, RAB39B, RAB3GAP2, RAB7A, RDX, REEP1, REV3L, RGS9BP, RIGI, RIMS1, RNMT, RPL21, RPL5, RYR2, SBF2, SDCCAG8, SEC63, SF3B4, SHOC2, SLC4A4, SMARCA5, SMC3, SMS, SNX14, SOBP, SPAG1, SPRTN, SPTAN1, SS18, ST3GAL5, SYNE1, SYNJ1, TAF1, TCF12, TCOF1, TENM3, THOC2, TKT, TPR, TRAF3, TRMT10A, TRPC3, TRPM7, TSHZ1, UBR1, USP8, USP9Y, UVSSA, VPS13A, VPS13B, VPS13C, VPS37A, XPC, YWHAE, ZBTB24, ZEB1, ZEB2, ZFHX3, ZNF711

Column: elife-30649-supp2.xlsx-white_Diseases-Matched_Genes_for_Genetic_Associations
Genes (161): AAGAB, AARS1, ABCB6, ABCC9, ACAT2, ACO2, ACOX1, ACSF3, ADGRG1, ASXL1, ATF6, ATL1, ATN1, ATOX1, ATP5F1A, AXIN1, CABP2, CAD, CD81, CKAP2L, CLCN5, CLPB, COG4, COL5A2, CRADD, CTSD, CWF19L1, CYBA, CYP17A1, DAG1, DCHS1, DCTN4, DHTKD1, DLAT, DPP9, DVL3, ECEL1, EDC3, EIF2B2, EIF2B5, EIF4G1, ERLIN2, ESPN, ETFA, EXOSC8, EXT2, FANCD2, FARS2, FBXW4, FDFT1, FH, FKTN, FOXC1, GAA, GFM1, GLB1, GNAI2, GNMT, GOT1, GPD2, GPI, GPX1, GSDME, GSR, HADHA, HHAT, HINT1, HRAS, IGBP1, IGSF3, ITGB6, IVD, JAGN1, KARS1, KATNB1, KCNJ10, KIF1A, KLF11, LAMB1, LAS1L, LSS, MAB21L2, MAP2K2, MMAB, MTO1, MYD88, NAPB, NBEAL2, NDP, NDST1, NDUFA10, NECAP1, NHP2, NKX2-1, NLGN3, NOS1AP, NT5C2, NUMA1, NUP214, OGDH, OPHN1, PANK2, PCYT1A, PEX14, PHC1, PIP5K1C, PKM, PLXND1, POLG, POMGNT1, POMK, PPIB, PRPS1, PSMA1, PSPH, PTCH2, PTDSS2, RPN1, RPS20, SACK1H, SCO1, SDHAF2, SEC23B, SERPINB6, SETD2, SF3B4, SLC19A2, SLC29A3, SLC2A10, SLC33A1, SLC46A1, SLC6A17, SLC6A8, SLC9A6, SMARCB1, SMARCE1, SNRPB, SORL1, SPARC, SPG7, SPRY4, SPTB, SRGAP3, SRP72, ST3GAL3, TBC1D7, TFRC, TNK2, TPK1, TPP1, TPRN, TRIOBP, TSC2, TSG101, UFD1, VEGFC, WDR11, WWOX, XPNPEP3, XPR1, ZNF592
